Paper: PMC4196640
Source: Rummagene, which extracts columns of genes from supplementary tables. Genes are given as human symbols even where the study used another organism, and not in the table's order.

Column: v1.xml-Table_1-Gene
Genes (6): EIF4G1 PARK7 PINK1 PRKN SNCA VPS35
